Source: Rummagene, which extracts columns of genes from supplementary tables. Genes are given as human symbols even where the study used another organism, and not in the table's order.

Genes (8): CGA, FBN2, GAA, GCA, GLS, ITGA2B, TGM2, TSHZ1
Column: 1471-2148-12-155-S1.xls-Non-redundant_LCRs_2AA-AA_Enriched_codon
Caption: low-complexity regions (LCRs) in the protein sequences with the program SEG (Wootton & Federhen, **1**)  Additional file 1Is an excel file containing a list of LCRs per species, a list of non-redundant LCRs, and a list of LCRs conserved at different phylogenetic depths  Click here for file

Genes (5): DOCK11, GCG, GGT1, PCYT1A, UGT8
Column: 1471-2148-12-155-S1.xls-Non-redundant_LCRs_2AA-AA_Enriched_codon_2

Genes (5): CGA, FBN2, GAA, GCA, GLS
Column: 1471-2148-12-155-S1.xls-Non-redundant_LCRs_2AA-AA_Enriched_codon_12

Paper: PMC3523016
